Paper: PMC13550470
Gene lists read by software from the paper's tables and supplementary files (Rummagene). Names were converted to human gene symbols, whatever the organism studied; row order is not kept.

Column: v1.xml-Table_2-Gene
Genes (5): ADCY4 ARHGAP10 CDHR2 EEF2K NOXO1

Column: 41431_2025_2004_MOESM1_ESM.pdf-19-Gene
Genes (21): APC AXIN2 BMPR1A EPCAM GREM1 MBD4 MLH1 MSH2 MSH3 MSH6 MUTYH NTHL1 PMS2 POLD1 POLE PTEN RNF43 RPS20 SMAD4 STK11 TP53

Column: 41431_2025_2004_MOESM1_ESM.pdf-323-Unnamed_0
Genes (27): A2ML1 ADAMTSL1 AKR1C1 ALDH3B2 CCDC150 CEMIP CTU2 DNAH10 DNAH14 FBXO41 GDPD5 HTR4 IQUB KIF19 LHX4 LRRC34 MDFI NAP1L2 PDGFB PLSCR4 PTP4A3 RNF130 SGO2 SLC6A6 TAF4B TRPV5 TULP1

Column: 41431_2025_2004_MOESM1_ESM.pdf-324-Unnamed_0
Genes (16): ANK1 ERBIN IGSF9 MROH7 OR2W3 PKD1L1 SCN5A SLCO4A1 SPATA46 SPON2 TNFSF9 TTLL6 VWA5A WDR4 ZNF350 ZNF793

Column: 41431_2025_2004_MOESM1_ESM.pdf-341-BRCA1
Genes (41): ABCD2 ADRA1A ANKRD36 CCDC62 COL9A2 CYP46A1 CYP4B1 DCLK1 DNAH6 EQTN FAT2 FLG2 FOXA2 IL12RB2 KCNAB3 KCNB1 KSR1 LAMC3 MYSM1 OGN PER3 PLIN5 PNMA3 PTCH2 RAD51AP2 RMDN2 RTN4RL1 RTP5 SARDH SCN7A SGO2 SH3RF2 SLAMF9 SLC44A3 SLC47A2 SPECC1 SYNE1 TEX14 TRPM6 U2AF1L4 ZNF667

Column: 41431_2025_2004_MOESM1_ESM.pdf-346-Unnamed_0
Genes (30): ABCC1 ARHGEF4 ASAP1 BICD1 CA9 CCN4 CDH16 COL5A3 CPXM1 DLC1 DNAH10 ELOVL3 ERAP1 ITGBL1 KCNJ15 LEF1 LGALS4 MEFV MTFR2 MYO1H PLEKHA4 PLEKHN1 PNPLA7 POLQ RELL2 SCIN SELP SERPINF2 SLC6A20 TRIM54

Column: 41431_2025_2004_MOESM1_ESM.pdf-347-Unnamed_0
Genes (32): ABCA10 ASPSCR1 CARD10 COL18A1 ENG FAM9A FMO1 HECW1 KIAA1614 L3MBTL1 LRCH1 LRIT2 MOCS3 MUC5B MUCL1 NOTCH4 NUTM1 OSM PALM3 PCDH17 PKLR RP1L1 SDK2 SKA3 SLC26A9 SLC4A11 STAP2 TG TMEM132C TST WFS1 WNK4

Column: 41431_2025_2004_MOESM1_ESM.pdf-348-Unnamed_0
Genes (30): ADSS1 AHNAK APLF ASIC1 CASP5 CLIC6 CNGA3 CNTN4 COG6 CPA1 CPT2 DEPDC5 ESR2 KIFC3 MAST2 NFATC4 NTRK3 PYGL RASGRP2 RBM6 RNF207 RUFY4 RUVBL1 SCNN1D SDK2 SIGLEC1 STOX2 SUGCT TTN ZNF540

Column: 41431_2025_2004_MOESM1_ESM.pdf-430-Unnamed_0
Genes (31): ANK2 ATOH8 ATP11A BEX1 CAMK4 CDHR5 CDT1 COL11A2 COL12A1 CPZ CYP3A7 DZANK1 GREB1L HEPACAM2 HKDC1 HPDL LETM1 LIFR MCM3 NOTUM NOX5 PROM1 RGL3 SLC17A1 SRPK1 STRC TIAM1 TMEM97 TRDN UVSSA VWA2

Column: 41431_2025_2004_MOESM1_ESM.pdf-431-Unnamed_0
Genes (32): ABHD2 ADK AJAP1 CADM3 CCDC157 CDH26 CENPF CMYA5 FAT2 FSTL4 GLP1R GREB1L HM13 HYAL1 KARS1 KIAA1549L LAMC3 LZTR1 MCM2 MXRA5 PTPN22 RASGRP2 SDK1 SHCBP1 SLC7A2 SNTB1 STAB1 SYT2 TMEM97 TTLL3 TTN VCAN

Column: 41431_2025_2004_MOESM1_ESM.pdf-432-Unnamed_0
Genes (12): CEL CLEC5A COL5A3 CSF2 DNAH5 FANCD2 KIF14 LAMA5 MACC1 MYOM2 TULP3 UNC93A

Column: 41431_2025_2004_MOESM1_ESM.pdf-433-Unnamed_0
Genes (12): ACAN ADAMTS18 BMP4 COL18A1 DMXL2 DNAH14 DNAH2 MUC16 OTOP1 SLC16A4 THNSL2 TNK2

Column: 41431_2025_2004_MOESM1_ESM.pdf-434-Unnamed_0
Genes (28): ABCB11 ADAMTS2 ADGRF5 CELSR3 CENPQ CTH EXOC3L4 FANCD2 GRAMD2B IL17RC IL2RG LRRC66 MMS22L NR3C2 NRAP OPTN PNPLA7 POLE2 SH3PXD2B SIGLEC1 SLC4A4 SLC7A5 SLIT1 SPIB TCEA3 TMEM54 TRPM4 TTLL6

Column: 41431_2025_2004_MOESM1_ESM.pdf-435-Unnamed_0
Genes (37): ADCY6 AKR1C3 ASPM AZIN2 CACNB2 CATSPERE CCN3 CCR5 CDK3 CFTR CMYA5 EFS FTCD GIGYF1 GRIN1 KLF15 KLK4 KNL1 LAMP1 LAPTM4B LGI4 LIN9 MROH7 MS4A12 NEIL1 NUTM1 PKDCC RCVRN RGPD3 ROBO2 SLC16A11 SLC4A10 TRPV1 TTN WDHD1 ZC3H12C ZNF285

Column: 41431_2025_2004_MOESM1_ESM.pdf-436-Unnamed_0
Genes (30): ADCY4 ATP13A3 CCDC60 CNTNAP2 COL3A1 DCLK3 EPHX2 FBN2 GRIN1 IQGAP3 KCTD1 KIF18B KIF26A L1TD1 MAMDC4 PGM2L1 PKDCC SHANK3 SLFN13 SORCS1 STAT4 STK31 SYCP2 TGM1 TMEM150B TRPM2 TTN VCAN VEPH1 ZFYVE28

Column: 41431_2025_2004_MOESM1_ESM.pdf-437-Unnamed_0
Genes (28): ABCC2 ADRB1 AFAP1L1 BFSP1 CACNA1A CEP164 CSMD2 DQX1 ESM1 GPR78 HAL INSC ITGAX LMCD1 MFGE8 MGAT4B MMP7 MROH7 NINL NOTCH3 PDZD2 PDZD7 PTPRS SLC22A12 SLC28A1 UBAP1L UGT1A4 VWF

Column: 41431_2025_2004_MOESM1_ESM.pdf-438-Unnamed_0
Genes (15): ABCA9 ACAN ADAMTS2 BICC1 COL2A1 COL5A1 GPAT3 ITGAM LRRC32 MYO1A MYO7A P4HA3 PIEZO1 PTPRO SFRP1

Column: 41431_2025_2004_MOESM1_ESM.pdf-439-Unnamed_0
Genes (21): ADGRV1 CFAP46 CHI3L2 COL15A1 COL27A1 DOP1B FN1 HEPHL1 INSC ITGA11 MUC16 PALD1 PLEKHO2 ROBO4 SACS SH3TC2 SORD SPARC SULF1 TOX TP73

Column: 41431_2025_2004_MOESM1_ESM.pdf-440-Unnamed_0
Genes (26): ABCA10 AEBP1 ALPK3 ANKLE1 CCDC68 CEP170 DOK7 ESAM FST GLI2 HECTD3 KIAA1549 LAMC1 LRRC17 LRRC32 MET MPO PCDHB14 PDE6A PPL RP1L1 SYCP2 TFR2 THBS2 TNC TRABD2A

Column: 41431_2025_2004_MOESM1_ESM.pdf-441-Unnamed_0
Genes (17): ACSS2 APLN FAM110C FAM227A INSL3 LYPD3 NTRK2 PCED1A PLD1 PLEKHG4 PLVAP PYGO1 SCN5A SLC19A1 TRPM4 VTCN1 VWA5B2

Column: 41431_2025_2004_MOESM1_ESM.pdf-442-Unnamed_0
Genes (12): ACAN ADGRV1 BRINP3 CPA6 CSMD2 DCST2 DNAH10 ECEL1 KCNT1 LRRC70 LRRC8E NFE2

Column: 41431_2025_2004_MOESM1_ESM.pdf-443-Unnamed_0
Genes (32): ACACB ADAMTS20 BMP7 CBARP CDHR2 CELSR1 CHRNA4 CNNM1 COL22A1 COL28A1 CPNE9 CWH43 FAM162A FOLH1 GPRIN1 MUC16 MYH10 MYO3A NAPEPLD PANK3 PPP1R14D PTPRC RNFT2 SCIN SEZ6L2 SHROOM3 ST14 STX19 TAL1 TRPM3 WDR72 ZFR2

Column: 41431_2025_2004_MOESM1_ESM.pdf-460-FER1L6
Genes (12): ABCA3 ABI3BP ARHGAP10 ASIC4 FTCD GATA2 GNMT KIF5C LRRC34 PEX6 PRDM16 WDR17

Column: 41431_2025_2004_MOESM1_ESM.pdf-461-Unnamed_0
Genes (36): ABCA8 ADAM33 ADRM1 ALK AQP8 ASXL3 CADPS CDH23 CHODL CPA3 CPEB3 FAM13A GBA2 HAUS7 HTRA3 LCAT MMRN1 MYOT NPY PITPNM3 PLXND1 PODNL1 POLR1B RAPGEF3 ROBO2 RRS1 SLC26A9 SULT1A2 TBCD TREX2 TTBK2 VARS1 VPS13A VWA2 ZFR2 ZNF91

Column: 41431_2025_2004_MOESM1_ESM.pdf-462-Unnamed_0
Genes (36): ACADL AEBP1 ATIC AVPR1B BCL2L1 CDKL1 CDYL2 CEP290 CMSS1 CSMD2 CYP3A7 DISP2 DKC1 DNAH1 EPDR1 IFFO1 IL16 IRS2 ITGA11 LCN12 LRRC69 NRBP2 PAN2 PLA2G4B PLEKHH1 PTPRCAP ROBO2 SEC24D SH2D7 STAG3 STAU1 TNS2 TOP3B TPH1 UGGT2 USH2A

Column: 41431_2025_2004_MOESM1_ESM.pdf-463-Unnamed_0
Genes (31): AHNAK AIFM3 ANKK1 BCO2 CACNA1F CFAP70 CHSY3 COL11A1 CSAD DPP4 EFCAB11 FAT2 GLA MASTL MTMR6 NEIL3 NIFK PCDH17 PCED1A PITPNM3 PKHD1L1 PLEC PTPN18 RAD21 SGSM1 SNAP91 TTN UTY VPS13D ZNF692 ZNF92

Column: 41431_2025_2004_MOESM1_ESM.pdf-464-COL5A1
Genes (16): AARSD1 ASTN1 CD1A CDHR4 EFHB FIGN HMCN2 KLHL33 OPLAH PPP1R12C RAET1E SERPINA4 SLC6A19 SVEP1 TMEM171 TMEM52B

Column: 41431_2025_2004_MOESM1_ESM.pdf-465-Unnamed_0
Genes (40): ADCY6 ATG4D CGN CHP2 COL14A1 COL4A4 EMILIN2 FAM162A GABRP GDNF HOOK2 IGSF9 KIF18A KLHL31 LRRC4B MBOAT1 MROH7 MYO15A NEURL1 NEXMIF NGEF NRXN1 PGPEP1 PLEKHG6 PRRT2 RIMBP2 SHROOM4 SLC6A13 SLC7A11 SPARC SPRED1 STAB2 TGFBI TTN TUBGCP6 TYMP ULBP3 VWA5B2 ZNF345 ZNF536

Column: 41431_2025_2004_MOESM1_ESM.pdf-466-Unnamed_0
Genes (36): ADAMTS17 ADAMTS2 CA2 CES2 CGREF1 COL18A1 CRISPLD1 FER1L6 GNG13 GP2 HEPHL1 HSD17B13 IL34 IQCN KIAA1549 MMP10 MTHFD1L NOXO1 NPHP3 P4HA3 PAN2 PCGF3 PTGDR2 RELN RIPOR3 RRP12 SCARA5 SEC16B SMPD3 STPG3 TTN UGT1A10 UGT1A4 UGT1A6 UGT1A7 VWA5A

Column: 41431_2025_2004_MOESM1_ESM.pdf-467-Unnamed_0
Genes (27): AKAP9 ASIC3 BRCA2 CARD11 CD1C CLCA1 CMSS1 COL8A1 DNAH2 DNAI1 ENDOD1 IGSF9 KRT80 LRRC75B LRRN2 NCOA7 NPY4R OSM PBLD PLCB4 PLEKHA4 RSPO4 SEC14L6 SIDT2 TTC39A ZNF469 ZNF491

Column: 41431_2025_2004_MOESM1_ESM.pdf-468-Unnamed_0
Genes (38): ABCA10 AGFG2 AHNAK ANLN ANO7 APCDD1L BACE2 CALHM3 CCDC178 CDH23 CNGB3 COL12A1 DLL3 DOCK5 DOP1B GAD1 GBA2 HCAR3 HOXA1 IGFBP1 KDM5D KIF26A LYAR MYCBPAP NECTIN3 OTOP2 PACC1 PCLO PLCE1 PROB1 PTGDR RIMKLA SIGLEC1 SLC14A1 SLCO1B3 TRIM46 VWCE XKR6

Column: 41431_2025_2004_MOESM1_ESM.pdf-469-Unnamed_0
Genes (37): ABI3BP ACADL AHNAK ANK3 CBX2 CCDC110 CCDC88A CCN5 CDHR2 CHAC1 DDN DNAJA1 FRMD3 GRIN3A KIF13A MRPS12 NBEAL1 P4HA2 PDE2A POLR1C PRDM16 RECQL4 SBF1 SCN11A SLC9A9 SV2B SYNE2 TPCN1 TRPM5 TRPV6 WDR64 WNK2 XKRX XPOT ZNF256 ZNF749 ZNF98

Column: 41431_2025_2004_MOESM1_ESM.pdf-470-Unnamed_0
Genes (32): ADGRV1 CAPN9 CD1D COMMD6 CSTF2 DAAM2 DGKA GPT HAGHL LRP1 METTL26 MICAL3 MYCBPAP MYH3 NOP14 PADI2 POLA1 PTPRF QTGAL RANBP17 ROS1 RPUSD4 SEMA3D SETMAR SHROOM3 SIPA1L2 SPTB SSTR1 TEP1 TMEM208 TNXB UBA2
